Paper: PMC9302116
Gene lists read by software from the paper's tables and supplementary files (Rummagene). Names were converted to human gene symbols, whatever the organism studied; row order is not kept.

Column: UOG-59-33-s001.docx-2-Genes
Caption: NIPT‐SGD panel screens for 25 conditions that result from disease‐causing variants across 30 genes (**Appendix**)  Appendix S1 Description of disorders included in the non‐invasive prenatal testing for single‐gene disorders (NIPT‐SGD) panel and expected performance of the panel  Click here for additional data file
Genes (13): BRAF, PTPN11, SHOC2, CBL, NRAS, RIT1, SOS1, KRAS, MAP2K2, RAF1, SOS2, HRAS, MAP2K1

Column: UOG-59-33-s001.docx-3-Genes
Genes (13): NSD1, CDKL5, SYNGAP1, MECP2, CHD7, JAG1, TSC1, NIPBL, HDAC8, SMC1A, SMC3, TSC2, RAD21

Column: UOG-59-33-s002.docx-0-Gene
Caption: for each of the major groups of conditions included in the NIPT‐SGD panel. Table **S1**  Table S1 Gene variants and clinical details for 125 cases with a positive result on non‐invasive prenatal testing for single‐gene disorders (NIPT‐SGD)  Click here for additional data file
Genes (19): SOS1, FGFR3, KRAS, CDKL5, SHOC2, TSC1, FGFR2, RIT1, COL1A2, JAG1, HRAS, SYNGAP1, RAF1, COL1A1, BRAF, CBL, NIPBL, TSC2, PTPN11
